Source: Rummagene, which extracts columns of genes from supplementary tables. Genes are given as human symbols even where the study used another organism, and not in the table's order.

Genes (9): ATP5PF, F10, F11, F12, F2, F5, F7, F8, F9
Column: BIRT-53-771-s003.pdf-1-Unnamed_1

Paper: PMC13728504
